Paper: PMC2888832
Source: Rummagene, which extracts columns of genes from supplementary tables. Genes are given as human symbols even where the study used another organism, and not in the table's order.

Column: v1.xml-Table_2-Unnamed_0
Genes (20): CHAT, CXCL8, GP1BA, IL10, PON1, APOE, IL18, CRP, GP6, TBXAS1, CD14, TNF, IL1B, F13A1, F3, SELP, SELE, THBS4, IL1A, ABCA1
